Paper: PMC7066851
Gene lists read by software from the paper's tables and supplementary files (Rummagene). Names were converted to human gene symbols, whatever the organism studied; row order is not kept.

Column: 12943_2020_1170_MOESM2_ESM.xlsx-S2-Table-S2_The_gene_sets_used_in_this_work_for_marking_each_TME_infiltration_cell_type
Caption: The workflow of our study was shown in Figure S**1**  Additional file 2:Table S1. Basic information of datasets included in this study for identifying distinct m6A methylation modification patterns. Table S2. The gene sets used in this work for marking each TME infiltration cell type. Table S3. Spearman correlation analysis of the 21 m6A modification regulators. Table S4. Estimating relative abundance of tumor microenvironment cells in 1059 gastric cancer patients by the Single-Sample Gene-Set. Table S5. The activation states of biological pathways in distinct m6A modification patterns by GSVA enrichment analysis. Table S6. The changes of m6Aclusters, ACRG molecular subtypes, gene clusters and m6Ascore. Table S7. Prognostic analysis of 718 m6A phenotype-related genes using a univariate Cox regression model. Table S8. Functional annotation for m6A phenotype -related genes (Gene Ontology-Biological process). Table S9. Spearman correlation between m6Ascore and other known signatures within the gastric cancer
Genes (653): STAC HSPA4 FPR1 FCRLA HSD11B1 PDCD1LG2 IARS1 CAPZA1 CALD1 CDHR1 ALCAM FZD2 HIVEP2 RGS1 CEBPA PTGIR ACTG1 EXO1 KIF11 CAMTA1 CFHR3 GLS2 CSF3R PDE6C PQBP1 KIR2DS4 PLAU CREB1 HLA-DQA1 SIGLEC5 CD101 MGAM DAPK2 KRT80 CCL26 L1CAM AKR7A3 IL32 LCK RUBCN CHST12 MPZL1 C2CD4A SLC35B3 DHFR EIF4A1 CD8A TNFAIP2 DLL4 TMBIM6 CD27 HDGFL2 UPP1 MICB BTN3A2 PDCD6 SELP ITGAM TNFRSF6B GNG7 TRAT1 IKZF1 CD151 KNTC1 LRP1 C1GALT1C1 FURIN HUNK METRNL DAB1 KIR3DL2 CRTAM CHRM3 SRA1 OFD1 GPR183 ILDR1 CD53 MAN1B1 CD302 SDCBP FCAR NR4A3 AQP9 C2CD4B CD3D ST3GAL6 COX7A2L RCSD1 UPK3A AIM2 CCL5 LONRF3 ATIC AIF1 MS4A1 PKD2L2 CD72 BIRC3 CASP5 ARL1 SKAP1 CREB3L4 IGF1 CD109 PORCN SLC25A37 ABCB1 DLC1 MAPK7 CAPG DAXX CCR9 KDM4C TSLP GBP3 GPR25 CYRIA ENC1 GNLY ADRM1 HK3 CYBB HLA-DQA2 SH3KBP1 KIR3DL1 CCL1 CYP27A1 HS3ST1 NCR1 BST1 LAMP3 EIF1 DAPK1 CD7 PDE4B FCGR2A NCF1 GREM2 IL12A THBD MRC1 CCNB1 SP100 FUCA1 ADGRE3 HTR2B DGKH CRYBB1 DDX55 ENTPD5 C1orf162 HS2ST1 GATA2 KIR2DL1 CLIC2 ARHGAP15 ABCD1 FOSL1 TREM2 LAIR2 RAET1E GPR27 CD180 FUT5 BASP1 ASGR2 KIR2DL2 PROK2 CSTB RRAGD SIGLEC10 IL17C IGF2 HDC CD48 SAV1 STAB1 HEY1 PSMC4 KLHL7 SLAMF9 AHCYL1 CREB5 DEPDC5 FCRL3 HLA-E C5AR2 HDAC9 CSNK2A2 CD207 IL26 DRC2 PTGDR2 MMP15 EMP3 NFATC2IP CD209 NUF2 FRAT2 APOBEC3A S100A12 AMPD2 CEACAM3 TNFRSF17 IL17RE GPT2 ZCCHC2 CD52 COL23A1 TMPRSS3 ITGA4 HAL OGT NRP1 DNAJC12 NUCB2 LTC4S F11R SH2D6 CCT6B CCL3L1 EVI5 CCL18 PLA2G4A CSF2 DDX17 AHSA1 CXCR4 SIGLEC8 CSF1R DACH1 NIBAN3 GFPT2 MAGED1 FGF2 BST2 RALB IL21R PTGES2 SELE NCAM1 TOGARAM2 CSTA MAK UBD BCL2 GASK1B CCL13 HSPB6 TBX21 METTL21A TIGIT FOSB FCGR2B CDH2 CDK5 GRB2 ADAMTS12 TACSTD2 SLA ADGRE1 PIK3IP1 CCL4 PHLDA1 FCRL1 ADAMTS3 CD40 INKA2 RYR1 TRAF3IP2 PRSS23 MNDA CTSD MLST8 ASGR1 MOCOS CD2 CD200 ESCO2 S100A8 MC5R RETNLB CLEC10A COL4A4 STEAP4 IL17RA CDC7 CXCR1 GRIN1 IDH3A HOXA1 PRDX1 GABARAP CHST15 TMED2 CPA3 GPX1 EGR3 FBXO30 EXOC6 MBP P2RY14 IGFBP5 CD59 PNPLA6 ZAP70 CSE1L CD96 MICA CLEC7A GATM ALOX15 F12 CD33 IL2RB CPM CLEC4C FN1 HRH1 TLR8 IL17A TNFSF14 PILRA DLEU7 KIR2DS2 KLRG1 CD36 TCL1A LRRC42 CXCR6 STAP1 C1QC HSPA6 RBMS3 CD37 RAB27B S100A4 MS4A2 FCGR3A CDA PSAP DAB2 NRP2 ERBB3 SNURF RPS7 EIF3M NCR2 CD84 CLIC3 DOC2B NOTCH3 SIRPA CXCR2 GEMIN6 LAMP2 IL17F THUMPD2 ARHGAP25 GMPR CD19 LMNB1 RHOA VNN1 CDK5R1 CTPS1 XPO6 SIGLEC7 NME8 BACH2 RNF125 PTGS2 ATP5MG LILRB5 ITIH2 ABCA1 CA2 TNFRSF1A C5orf15 CD79B CD38 C1orf54 CDH3 MMP12 MARCO NPL WNT5B SIGLEC9 ABTB1 B3GAT1 MMP25 RTKN2 CD68 SIT1 FABP1 RGS16 CBX6 CEACAM8 SLC7A7 CNR2 IL4R SLC18A2 CCL21 SERTAD2 PHRF1 ANK1 HVCN1 GAB3 DAZAP2 KLRF1 BTN2A2 CD86 CTSZ KLRC1 TNFRSF10C ALDH9A1 CFP OSBPL1A CD47 TREM1 S100A9 RNASE2 PLEK CD1D PTRH2 CRTC2 FCRL2 DYRK2 ATP6V1A IL10RB FES TXNIP FABP5 CDC5L CSRP2 PDPN DCAF12 FUT4 CLEC1A TNIP2 P2RX5 DUSP14 SELL ST8SIA4 MDH1 MARCKSL1 VCAM1 GZMK BCL2L1 CD6 FASLG KIR2DS5 CCNA1 IGSF6 LRRC32 BBS12 CYP27B1 RPS24 CCR7 SYNM ATP5F1B SAMSN1 CETN3 FSTL1 CD3E GATA3 KLHL21 KRT86 TRAF1 SLC6A4 FFAR2 LGMN DPP4 IRF1 GNAI1 EMP1 RRP12 CD3G RNASE3 ACTR3 KIR2DS1 MFAP3L FTL B3GALT2 CNPY4 CYTH1 AHCYL2 CENPF BLK PSAT1 FERMT3 GPSM3 TEX264 FST TIMM13 FOXP3 MMD SEC14L1 CCL23 KIR2DL3 DUSP6 PTGER2 PARVG RAB1A MYL6B RDX ENG RPS9 GZMH IL18BP ACADM ACP5 CTBS CLEC5A CCL3L3 ABAT FCRL5 CSF2RA FRMD4A CLTB NAA16 ATP6V1B2 ATP5F1A CD69 CD14 HELLS CCDC88A GZMA IFT80 HIGD1A FGF18 CR2 FADD LST1 ELMOD3 TAGAP CFL1 CXCL1 CLEC9A YBX2 ITGAL LDB3 CTSS DBNL FCGR1A ETS1 LGALS1 PDCD1 ASB2 C1QB ANXA5 FPR2 BCL6 SPP1 GPR18 CCL20 RETREG1 ITGA2B CD22 AKNA IL23A TYRO3 CD70 CCR2 BRIP1 IRAG2 CLEC4A PDIA4 PRC1 ITK IL3RA CARD8 DYNLL1 BTNL8 PNOC VNN2 ICAM2 CSF1 AMT GIPR KIRREL3 ALDH1A2 SPCS3 NOS2 RAE1 ANKRD22 SLC15A3 IL17RC ALDH3A2 IVNS1ABP ADAM8 B3GALNT1 CD83 MICAL3 ADA2 LIPA DUSP2 BCL11B CNR1 HLA-DOB CRTC3 CMA1 FCGR2C HNMT GPR65 AXL SPIB CD4 RAB38 MS4A6A BIRC5 P2RY10 ZEB2 IL5RA CTSG RNF141 ITGB4 ISM2 DPYD UBASH3A CLEC17A GPRC5C CNPY3 MPL PELO ICAM3 TREML1 ADAM28 AKT3 HAVCR1 LILRA5 CD300LF MINPP1 CD300LB FZR1 GSTA4 GPR137B CCL14 RPL37A LCORL LAMC1 KRT23 MSRB1 INPP5F KANK2 CDC25C ITGA9 SMCO4 TREML4 COL5A3 NKG7 FCN1

Column: 12943_2020_1170_MOESM2_ESM.xlsx-S3-Table-S3_Spearman_correlation_analysis_of_the_21_m6A_modification_regulators
Genes (20): ALKBH5 RBM15 METTL3 YTHDC2 FTO YTHDF1 WTAP LRPPRC YTHDF2 YTHDF3 RBM15B CBLL1 ZC3H13 YTHDC1 HNRNPA2B1 FMR1 IGF2BP1 METTL14 VIRMA ELAVL1

Column: 12943_2020_1170_MOESM2_ESM.xlsx-S3-Unnamed_1
Genes (19): YTHDC1 ELAVL1 YTHDF2 WTAP RBM15B IGF2BP1 RBM15 HNRNPC ALKBH5 CBLL1 LRPPRC VIRMA HNRNPA2B1 METTL3 METTL14 YTHDC2 YTHDF3 FTO FMR1

Column: 12943_2020_1170_MOESM2_ESM.xlsx-S7-Table-S7_Prognostic_analysis_of_718_m6A_phenotype-related_genes_using_a_univariate_Cox_regression_model
Genes (692): CPSF2 THUMPD2 ZNF700 FAM13B PSIP1 CLDN4 SAAL1 HMMR DCUN1D4 PALM2AKAP2 PLGRKT BRPF3 HNF4A TRAT1 UCKL1 E2F1 CD2 CHEK1 TET3 INCENP NANP NUSAP1 VSIG10 ZMIZ1 MITF MARS2 VPS13C IARS1 HSP90AA1 RNF114 PLCL2 NOP14 HAUS8 SPIN4 PLA2G5 PJA2 PPP2CB ATXN1 GUF1 AFG2B EXO1 TIMM23B TYMS CD52 STX3 RAB2B PRAME RGN PPP1R3C TRMU NBN CHCHD3 SMC2 PRR11 RPIA CCDC59 CHN2 VAMP1 FOXA2 CDC25C TDP1 TBC1D9 MTCL2 F12 MEST ZNF556 ARB2A ALYREF EIF5A TM6SF1 GGCX CCDC171 ZNF367 CD63 RGL4 TNS1 MRPS30 IPCEF1 CDCA2 WIPF1 ASF1B KHSRP ITCH VRK1 MCMBP FANCM CD53 GRPEL2 CHAF1B SRXN1 RMI1 KIF11 P2RY10 NAA20 MRPL16 RFC5 PVR ZNF786 MCCC2 NEIL3 BDKRB1 BIN3 MYB AFG2A ZNF654 GTF2IRD1 H1-4 HDGF JADE3 MRGBP ZNF736 TMEM177 CSNK1G3 SNAPC3 SEC61A2 MCM5 DMD ATP10D USP51 CCDC112 TIFA DAAM2 CFHR1 CDKN2AIP GSTCD CXXC5 DTL HAUS3 PAM PCDHGA1 UBE2D2 GIMAP4 AHSA1 GPR171 WFDC1 UBE2C PDZRN3 RPS29 ATP5ME SUPV3L1 CREB3L2 TXNIP NCR3LG1 FAM149A NKD2 C12orf60 GMPS GCFC2 PCGF5 ITK SMAD2 ADRM1 TIMM17A VPS37A BUB3 ZFP64 PVRIG ABCE1 FAM114A2 CHD9 BTLA ELP1 MRPS22 TFEB AOX1 UBE2NL EPAS1 DYNC2I2 CENPM UQCRQ CARNMT1 SOCS7 PABIR2 SERINC3 MCM6 TOMM34 MRPL15 PSMA3 DPM1 NAT1 UBL4A C4orf46 SRP19 MRPL42 CCT2 PPP1R8 TSR1 SEC31A CPOX GPR158 CDC25B MAD2L1 ZGRF1 NCAPG SUPT16H TARP EIF6 KIF5B DEPDC1 CETN3 TRIB3 PA2G4 DNMT1 CDC7 PUSL1 EFCAB11 OPHN1 LIMCH1 PAPLN RAN LTF CEP152 MID2 MBLAC2 RRM2 TMEM176A ZCCHC4 RASL12 GRINA FEN1 DKK3 CDC23 ARMCX4 SEC24A PAICS KAT2B HNRNPC POLR3GL LARS2 LST1 ARLN MTG2 SACK1B NOP16 YARS2 PTPN11 BTF3 CD3D SLC39A1 NFS1 NAA35 SQLE TSFM KNL1 NLRC3 GPR107 RASSF5 GART TPM2 NAIP BEX3 SYNM CTSO MAOB EWSR1 BAK1 BCORL1 CDK12 SLA TGFBR2 ZSWIM3 MTIF2 IL1R1 CBX6 DNAJC9 MAPK1IP1L MKI67 KIF2A CEP78 PRELID3B RTL10 GTPBP3 MCAT NANS TUFM CEP295 EIF3B PDRG1 SEC31B CBR3 MCUR1 SVOPL CNOT10 ILRUN DCAF17 EPRS1 HSPA4L PMAIP1 ZNG1F NCOR2 SLIT3 ZSCAN25 PRKACB RGL1 TRABD2B TATDN3 GET4 UBQLN1 DSN1 CEP20 CDK5RAP1 CACYBP RAE1 RAD18 MRPL50 TOMM22 MAPK13 SSX2IP RGS18 ESCO2 PPIP5K2 DYNC1LI2 C9orf40 MS4A6A RTL8C RAD51AP1 FASTKD1 PIGU ATP9A EEF1E1 EZH2 CSNK2A1 MOCOS MCM8 UTP15 SKA1 CHAF1A UQCRHL AURKA YEATS4 RMND5A CCDC88C MYBL2 SREK1 PDP1 PBXIP1 NUDT6 CLCN2 HSD17B4 NUP107 PARPBP TRAPPC11 ARHGAP9 TTR TWF1 BANK1 METTL1 SELENOM CLEC2B PRMT5 PKIG HLA-DRB1 FAM110B MTHFD2 TOMM6 PPP4R3A MCTP1 NDUFA10 TSPAN31 ITPA PARP3 SLCO2A1 CFHR2 F10 NTMT1 RPRD1B CHORDC1 CEP55 PALB2 DHX15 FBXL5 CASTOR2 RHOBTB3 XPO5 ATG12 RAD51 MAK16 PTMA WDR41 CRBN TRIM22 SENP1 ZSCAN18 GRSF1 HIC2 KIF18A POC1A TMEM150A PAX5 CEP120 TXNL4A RBAK HS2ST1 NSD2 NOB1 TRAF3IP3 CNOT11 CCT8 TXNDC15 C1QBP STARD4 TRA2B HNRNPL TMEM185B CIMAP3 CCNA2 ZWILCH FANCA ENO1 PLPP3 ORC1 MKKS PBK TCOF1 LHFPL2 EIF2S2 EFHD1 LRRK2 PARS2 DHRS4L2 TIPIN FARSA MIER1 PPP3R1 AFDN LIN9 CCNB1 FKBP15 MIX23 FCF1 C1QA NDRG3 DTX3 CKS2 NINL ARL6IP6 RBPMS2 PPP2CA NFIC ATP8B4 C5orf24 HCST ASCC3 GAR1 GIMAP2 LMNB2 PALS1 MRPS2 ATP11A BRF2 L2HGDH E2F7 GPR18 GINS4 TOX LYST POLR1F USP1 NXT1 ARHGAP11A DCTPP1 SLC9A8 HLA-DPB1 C16orf95 GGH MND1 DHCR7 HCFC2 NUFIP1 AK2 NAIF1 DCLRE1B DLGAP5 ESF1 COX18 ZNF704 FAXDC2 SETSIP PACSIN3 F11R DNTTIP1 SLC39A10 LRIF1 CDC42SE2 TEX10 TMEM33 RRN3 ATG7 CCNE2 COQ7 VWA5A BMS1 ATP5F1D REEP4 ISG20L2 PHAX MPHOSPH9 PARP2 MTA2 PSMA7 STK26 EVI2A P2RY14 ATG10 SLBP OTUD4 GEN1 FKBP4 GZMK RNF126 CNOT8 RHEB GINS3 TTLL4 BUB1B DCHS1 BRIP1 HAUS6 GRPEL1 PALLD SHROOM2 TIMM44 AHCY CCDC18 BRI3BP FXN GEMIN4 RPL7L1 RPAP2 DDI2 RPUSD2 ZNF232 PDS5A CNTNAP2 FGF13 SRGAP1 VASN BCCIP ABTB2 NUP37 KCNRG PYHIN1 WDR4 JAK2 G2E3 H2AZ1 CEP83 PTTG1 SLIRP FOCAD RNF138 APTX IL6ST MED20 ASPN LAPTM4B CLDN11 EFNA1 GIN1 TNFAIP8 SCLY CYLD NSA2 STIL ORM1 TMEM161B TMPO CCDC3 GLMN STK35 LSM14B NDUFS7 LEPROTL1 POLE3 NMB LYRM7 NPM3 KDM1B HNRNPF ACTR5 PIGT EPB41L5 TUBGCP4 PLK4 GGT7 C3orf38 PCYOX1 SHCBP1 MRPL44 PGGT1B SCARB1 LIN54 TTC9 WDHD1 JKAMP KGD4 NEK3 CSE1L DNMT3B CPSF4 POU2F1 EBP PPDPF ZNF444 PIP4P2 CPNE1 COX7A2 MAP7D2 EPM2AIP1 EVI2B TGIF2-RAB5IF GFM1 TRMT6 ERO1A GRB7 USP43 SMARCD3 MCM4 TRIM36 NUP35 NOC3L RGS5 CLINT1 ANP32A UHRF1 HELLS RMND1 TMEM167A SPTLC1 MOCS3 NAA15 CEP68 SNRPA PSAT1 WDR89 TIMM13 ILF3 AP1AR EAF1 ECT2 INTS13 GASK1A TAF5L CAPN10 MMACHC PCM1 PARP8 PLEKHG6 FOXO3 SGCE LMNB1 NDC1 ZNF561 INTS2 TPMT RIOK2 HINT1 CNPY4 DHX29 CDK1 DONSON RTKN CCNE1 CLSPN FANCD2 WARS1 FSBP AHCYL2 MRPL54 NOLC1 FBXL17 CSTF1 WDR18 RRM1 MARK1 CCR5 CENPH LY75-CD302 ANKRD44 POLE2 STK25 UBA2 CTSF KIF20A GEMIN2 PUS7 SLC29A3 DOCK8 KNTC1 GSS LRP2 PSTPIP1
